Source: Rummagene, which extracts columns of genes from supplementary tables. Genes are given as human symbols even where the study used another organism, and not in the table's order.

Genes (6): ACTB, BAX, BCL2, MMP2, MMP9, VEGFA
Column: ABR-14-43.nxml-Table_1-Gene

Paper: PMC12165295
